Gene lists read by software from the paper's tables and supplementary files (Rummagene). Names were converted to human gene symbols, whatever the organism studied; row order is not kept.

Genes (7): BRIP1, MLH1, MSH2, MSH6, RAD51C, RAD51D, STK11
Column: 42003_2022_Article_3816.nxml--Unnamed_3
Caption: associated with OC risk from a study that assessed the multiple-gene germline sequences in 9**5**  Top 20 comorbidities, seven comorbidity enriched MOA proteins (with respect to input), and top 20 pathways associated with the prediction OC GWAS-driven results using the gene set from ref. 52Gene nameRAD51CRAD51DMSH6MSH2MLH1BRIP1STK11

Paper: PMC9411158
